Paper: PMC3103616
Source: Rummagene, which extracts columns of genes from supplementary tables. Genes are given as human symbols even where the study used another organism, and not in the table's order.

Column: v1.xml-Table_2-Gene
Genes (10): ALDH1A1, ALDH1A2, ALDH1A3, ALDH1B1, ALDH1L1, ALDH1L2, ALDH2, ALDH3A1, ALDH3A2, ALDH3B1
